Paper: PMC5826275
Source: Rummagene, which extracts columns of genes from supplementary tables. Genes are given as human symbols even where the study used another organism, and not in the table's order.

Column: elife-32303-fig9-data1.csv--gene_short_name
Caption: co-varied with viral mRNA expression at a false discovery rate of 0.1 (Figure 9, **Figure 9—source data 1**)  The full results of the differential expression test are in p_sig_cellular_genes.csv
Genes (42): NOSIP ASAH1 MAP1B RPP38 MXD3 AKR1B10 UBE2S SRSF10 CBR1 TXN CTSL UBB PPIA CYREN P4HB AKR1C3 RAN ITGA3 MT-CO1 FASN NDUFB4 ID3 MT-CO3 PLAUR GADD45B ALDH1A1 ATF3 CCND3 ALDH3A1 H4C3 CXCL2 NQO1 RHOD ENO1 H3-3B PRDX1 NME1 MKI67 SRSF7 ARPC3 UPK1B CENPF

Column: elife-32303-fig9-data1.csv--gene_long_name
Caption: co-varied with viral mRNA expression at a false discovery rate of 0.1 (Figure 9, **Figure 9—source data 1**)  The full results of the differential expression test are in p_sig_cellular_genes.csv
Genes (40): PPIA ATF3 RAN RPP38 CENPF NDUFB4 SRSF10 FASN P4HB UBB CYREN ASAH1 ID3 AKR1C3 MXD3 CTSL H4C3 CXCL2 PRDX1 CBR1 ALDH1A1 RHOD ALDH3A1 NME1 H3-3B NOSIP UBE2S SRSF7 AKR1B10 ARPC3 UPK1B NQO1 ITGA3 ENO1 CCND3 TXN MAP1B PLAUR MKI67 GADD45B
